Paper: PMC8759594
Gene lists read by software from the paper's tables and supplementary files (Rummagene). Names were converted to human gene symbols, whatever the organism studied; row order is not kept.

Column: JCB_202102144_TableS2.xlsx-Sheet1-User_ID; JCB_202102144_TableS2.xlsx-Sheet1-Gene_Symbol
Caption: dispersion (r > 0.6), including genes that are required for autophagosome formation and maturation (**Table S2**)  lists genes positively correlating (r > 0.6) with chromatin dispersion and RB binding status  Click here for additional data file
Genes (97): ABL1, AMBRA1, ATG13, ATG14, ATG2A, ATG4B, ATG9A, ATP6V0A1, ATP6V0D1, ATP6V0E1, ATP6V1B2, ATP6V1E1, ATP6V1H, BAG3, CAPN1, CAPNS1, CDC37, CLN3, CTSA, DYNLL1, EI24, EIF4G1, ERN1, EXOC4, EXOC7, GABARAPL2, GBA1, GOLGA2, GPSM1, HDAC6, HGS, HMOX1, HSPB8, HTT, IFT20, KAT8, LAMTOR5, MAP1S, MFN2, MTMR3, NSFL1C, PACS2, PHF23, PIK3C2B, PIM2, PIP4K2B, PIP4K2C, PLEKHM1, PLK3, POLDIP2, PRKACA, PSAP, QSOX1, RAB1B, RAB24, RNF185, RNF41, RRAGA, SEC23B, SESN2, SIRT2, SQSTM1, SRC, STK11, STUB1, SUPT5H, TBC1D17, TECPR1, TECPR2, TFEB, TICAM1, TMEM208, TOLLIP, TP53, TPCN1, TRIM21, TRIM5, TRIM8, TSC2, UBQLN2, UBQLN4, UCHL1, USP30, USP36, VCP, VDAC1, VIPAS39, VPS18, VPS26B, VPS28, VPS33B, VPS39, WDR45, WDR81, WIPI1, WIPI2, ZFYVE1
